Paper: PMC5081094
Gene lists read by software from the paper's tables and supplementary files (Rummagene). Names were converted to human gene symbols, whatever the organism studied; row order is not kept.

Column: v1.xml-Table_2-Candidate_genesb
Genes (12): ELAVL2 ERBB2 HRAS MDM2 MED13L PIEZO2 PTCH2 TAGLN2 TENM4 TSHZ3 YWHAB YWHAZ
